Paper: PMC6962215
Source: Rummagene, which extracts columns of genes from supplementary tables. Genes are given as human symbols even where the study used another organism, and not in the table's order.

Column: 41598_2019_Article_57230.nxml--Gene
Caption: Among 262 patients, 50 HCM patients underwent genome-wide sequencing (Tables 7 and **8**)  Genome-wide sequencing data of partial HCM patientsMYH7MYBPC3TTNTNNT2MAP2K1MYPNTNNI3MYH6MYO6DTNAJPH2GLAMYH11SYNE2NODALILKSERPINB4HCN4GTPBP3
Genes (19): MYBPC3, MAP2K1, TNNI3, TNNT2, TTN, JPH2, MYO6, GTPBP3, MYH6, HCN4, GLA, ILK, DTNA, MYH7, SERPINB4, MYPN, MYH11, SYNE2, NODAL
